Paper: PMC6346667
Source: Rummagene, which extracts columns of genes from supplementary tables. Genes are given as human symbols even where the study used another organism, and not in the table's order.

Column: BRB3-9-e01180-s001.docx-0-A2M
Caption: with a family history in order to identify the target region (Supporting Information Table **S1**)  Click here for additional data file
Genes (6): APBB2 ACE ADAM10 ACHE APP APOE

Column: BRB3-9-e01180-s001.docx-0-ATN1
Caption: with a family history in order to identify the target region (Supporting Information Table **S1**)  Click here for additional data file
Genes (6): ATP13A2 CHMP2B CHRM1 CLU BCHE C9orf72

Column: BRB3-9-e01180-s001.docx-0-CR1
Caption: with a family history in order to identify the target region (Supporting Information Table **S1**)  Click here for additional data file
Genes (6): DNMT1 GSTO1 HFE GRN RETREG1 GBA1

Column: BRB3-9-e01180-s001.docx-0-HNRNPA1
Caption: with a family history in order to identify the target region (Supporting Information Table **S1**)  Click here for additional data file
Genes (5): HNRNPA2B1 ITM2B MEOX2 MAPT KLK1

Column: BRB3-9-e01180-s001.docx-0-MPO
Caption: with a family history in order to identify the target region (Supporting Information Table **S1**)  Click here for additional data file
Genes (6): PICALM NPC1 PLAU NOS3 NOTCH3 PAXIP1

Column: BRB3-9-e01180-s001.docx-0-PLD3
Caption: with a family history in order to identify the target region (Supporting Information Table **S1**)  Click here for additional data file
Genes (6): PRNP PSEN2 SLC6A4 PSEN1 SNCA RPS27A

Column: BRB3-9-e01180-s001.docx-0-SNCB
Caption: with a family history in order to identify the target region (Supporting Information Table **S1**)  Click here for additional data file
Genes (6): TARDBP TBK1 SQSTM1 SORL1 TREM2 TNFSF14

Column: BRB3-9-e01180-s002.doc-0-gene
Caption: sporadic EOAD patients, and some other insignificant variants were identified (online Supporting Information Table **S2**)  Click here for additional data file
Genes (9): NPC1 BCHE ACE2 PLAU DNMT1 TYROBP ATP13A2 TREM2 ACE
